Paper: PMC10839503
Gene lists read by software from the paper's tables and supplementary files (Rummagene). Names were converted to human gene symbols, whatever the organism studied; row order is not kept.

Column: scdxxbyxb-55-1-118.nxml-表_1-Gene
Genes (18): TRAF6, TRAF3, TAB2, TRAF3IP2, MAPK9, IL17RA, S100A9, IL6, MAPK8, IL17A, TRAF4, LCN2, MAPK13, CXCL5, TAB3, S100A8, RELA, MMP9
